Paper: PMC9684080
Source: Rummagene, which extracts columns of genes from supplementary tables. Genes are given as human symbols even where the study used another organism, and not in the table's order.

Column: 41586_2022_5202_MOESM8_ESM.xlsx-Martincorena-Martincorena
Caption: well as those associated with CRC driver genes found in ≥4 cases (Supplementary Table **6**)  List of driver genes
Genes (368): CCND1, GNAQ, SLC44A3, HLA-C, U2AF1, STAT5B, EML4, SH2B3, MYOCD, APC, H1-2, ACVR1B, CRLF2, UPF3A, TENT4B, PHOX2B, ATP2B3, PDAP1, TNFRSF14, PTCH1, SETBP1, RHEB, H3-3A, KRT5, FGFR3, CDH10, ZNF620, KCNJ5, CARD11, BAP1, WASF3, SGK1, MAP2K4, KEAP1, KIT, KDR, SPEN, SMC3, NRAS, KLF4, NT5C2, HRAS, CBFB, RPS6KA3, MAX, STK11, NOTCH2, TTLL9, ITGB7, STAG2, CUL4B, FGFR2, MPL, EIF2S2, CIB3, TBX3, FLT3, MET, SMAD2, CD58, TCF7L2, NTN4, PHF6, AXIN1, CD1D, AMER1, ING1, SELP, BCLAF1, BRAF, ZFP36L2, RPL5, CREBBP, ZRSR2, ARID1B, NFE2L2, TGIF1, GATA1, TIMM17A, RACGAP1, HLA-A, PRKAR1A, MAP3K1, PAX5, GNAS, BCOR, RPL22, MAP2K7, MSH2, COL5A3, POLE, FGFR1, NF1, SRC, EIF1AX, ARID5B, IL6ST, SMO, PTPRB, LCTL, KMT2A, TBL1XR1, FOXA1, OTUD7A, DDX3X, CDC27, ZNF750, RHOB, ZNF471, CBL, LATS2, CSF1R, MSH6, RREB1, CD70, SMTNL2, DICER1, GPS2, IRF4, IKZF1, QKI, H1-4, WT1, ARID1A, CYLD, PIK3R1, TENT5C, ATRX, LZTR1, COL2A1, TET2, ZMYM3, XIRP2, TGFBR2, OR4N2, PRDM1, ACVR2A, ELF3, IDH1, SMAD4, DIAPH1, KLHL8, CACNA1D, NSD1, DDX5, RAC1, PDSS2, CDK12, H3C2, SMARCB1, JAK1, TRAF3, ARHGAP5, H2BC5, TSC1, TP53, ATP1A1, ELOC, ALPK2, AKT1, JAK3, ABL1, OMA1, SETD2, PDGFRA, MYOD1, CDH1, OR4A16, VHL, SPOP, POU2AF1, IL7R, XPO1, APOL2, BMPR2, STX2, OR52N1, PPP6C, ETNK1, CDKN1B, CIC, CDKN2C, ALK, MUC17, BRCA2, SOX17, CCDC6, RBM10, GATA2, RET, RXRA, RAD21, CHD8, NBPF1, MPO, MYD88, MTOR, FLG, EPHA2, ERG, POU2F2, EGFR, INTS12, FUBP1, TCP11L2, ALB, TYRO3, ATP1B1, CDKN1A, FOXQ1, PDYN, KRAS, JAK2, ERBB2, FBXW7, CSF3R, CDC73, SRSF2, RPS2, RPS15, DNMT3A, ACVR1, STAT3, SOX9, NTRK3, NOTCH1, ATM, CBLB, KDM6A, C3orf70, MED12, ARHGAP35, SMC1A, MAP2K1, ZFP36L1, GAGE12J, TG, GNA11, NPM1, VCF1, AXIN2, GTF2I, TOP2A, CSDE1, BRCA1, TERT, H3-3B, SF3B1, FBXO11, PTPN11, EEF1A1, SOCS1, RHOA, NIPBL, ZNF800, MED23, ERCC2, ZFHX3, UBR5, ACO1, DAXX, PBRM1, CCDC120, CDK4, TCF12, PCBP1, RUNX1, DIS3, PLCG1, KMT2B, TBC1D12, KLF5, MLH1, NCOR1, CTNNA1, PSIP1, FRMD7, EPS8, HOXB3, TDRD10, COL5A1, IKBKB, TRAF7, ESR1, EZH2, TNF, IDH2, KANSL1, SNX25, IPO7, BRD7, FOXA2, TSHR, H4C5, TSC2, ADNP, POT1, MXRA5, B2M, EP300, ZNRF3, GNPTAB, ZFX, PSG4, SLC1A3, ZBTB7B, ERBB3, HLA-B, RNF43, MGA, CNBD1, MUC6, CD79A, RASA1, CASP8, KMT2C, FOXL2, CUL3, GNA13, ASXL1, GNB1, RIT1, FAT1, BIRC3, CD79B, KMT2D, CNOT3, TRIM23, NUP210L, DNM2, SLC4A5, GUSB, CTNNB1, PIK3CA, WHR1, GATA3, PPM1D, RB1, ARID2, MAP2K2, CTCF, FOSL2, ZBTB20, MEN1, CHD4, PPP2R1A, PTEN, CEBPA, EPAS1, ITPKB, AJUBA, CALR, HNF1A, CMTR2, CIMIP2A, RPL10, SUFU, NF2, ACVR2B, TNFAIP3, CUX1, SLC26A3, SPTAN1, BHMT2, KEL, KDM5C, AZGP1, SMARCA4

Column: 41586_2022_5202_MOESM8_ESM.xlsx-IntOGen-IntOGen
Caption: well as those associated with CRC driver genes found in ≥4 cases (Supplementary Table **6**)  List of driver genes
Genes (568): FH, FOXA1, ZFX, NRK, SOX17, MLLT3, ARAF, BCL2, TSC1, RSPH10B2, BRAF, CCR7, ACSL3, INO80, PDGFRB, NF1, ZNF208, FANCF, WRN, TBX3, PREX2, AKT3, BTG1, SIX1, HOXD13, FAT1, IRS4, TET1, BMPR1A, CD79B, NCOR1, AKT1, LOX, MAF, MALT1, ETV5, IL6ST, APC, ADGRB1, CHEK2, NCOR2, NFKBIE, RUNX1, TGFBR2, TRIM33, SETD1B, BCL7A, SIRPA, SMARCB1, CREBBP, RHOA, CMTR2, BCOR, FLT3, SMARCA1, PRKAR1A, RAC1, SGK1, BAP1, PHF6, FOXL2, TP53, FUBP1, SFMBT2, EPHA2, DIS3, CYLD, NFKB2, EP300, TBL1XR1, FBLN1, LRP1B, TRRAP, NXF1, SOX9, KIFC1, DOT1L, ALB, WAS, EPAS1, FANCC, AFF3, KMT2C, U2AF1, EML4, SOHLH2, RAD21, TRAF3, PSIP1, MYD88, GATA3, NUP214, RARA, RHPN2, NUMA1, CTNNB1, NKX2-1, PDGFRA, HTRA2, ARHGAP35, ACKR3, RALGDS, CARS1, NOTCH2, XPO1, ABL1, RNF43, GNA13, KMT2B, RET, PTPRT, FGFR3, H4C9, RGL3, ATM, JAK3, GATA2, CASP8, CDKN2C, MLLT1, SPOP, ZBTB20, ARHGEF10L, CARD11, WNK2, STK11, LTB, ZNF429, FAT4, EPS15, WT1, CDK4, ZBTB7B, SMAD4, EPHA7, IDH1, MDM4, STAT6, FOXO3, NSD1, CASZ1, NRG1, ZFP36L1, HOXA11, DHX9, CNOT9, MYC, ZBTB16, DNMT3A, POT1, SEPTIN9, PIK3CA, MYH11, CBFA2T3, LATS1, PMS2, TCF4, RABEP1, CIITA, NPM1, IL7R, HSP90AA1, NEFH, KLF4, COL1A1, B2M, SLC45A3, SMAD3, RIPK1, USP6, SOS1, TGIF1, KEAP1, MSI2, HGF, TFAP4, EIF1AX, CAMTA1, TCF7L2, RASA2, HRAS, BRD4, RPS6KA3, UBR5, H3-3A, SMO, FOXD4L1, SMARCD1, EIF3E, IKBKB, PPT2, UBE2A, GNAQ, NIN, CR1, RBFOX2, RNF213, PTMA, ARID1A, LRIG3, ENPEP, POLQ, BRD7, BCL9L, CDKN1B, TRIM49C, ZXDB, SP140, LY75-CD302, PARP4, PTCH1, SUSD2, CYSLTR2, RRAGC, DAZAP1, PPP6C, KLHL6, SATB1, CCND3, RECQL4, CDH10, ELF3, NTRK3, AR, DCSTAMP, FGFR1, PDPR, BCL10, NRP1, CDX2, CBFB, ATRX, ZNRF3, BTK, DDB2, EFTUD2, USP9X, CRTC1, CHD4, PRDM2, TAF15, HSPG2, DCC, TNFRSF14, NFATC2, PLCB4, CLTCL1, IKZF1, NCOA2, FOXP1, LATS2, NPRL2, PRDM1, NFE2L2, ESRRA, TRIP11, FN1, FAM135B, SF3B1, PCMTD1, JAK1, BCLAF1, PABPC1, ELN, GNAI2, PLCG1, SIN3A, CLIP1, FAS, ATR, ERBB4, ZNF680, GRIN2A, ERG, MYCN, PTPRC, KAT6A, CUX1, DICER1, RANBP2, RBM15, LIFR, CDH11, ZEB1, EWSR1, MAP2K7, RGPD3, VAV1, POLE, ACVR2A, CBL, ELL, STIL, LPAR4, ALK, ASXL1, GMPS, ERBB2, MB21D2, KDM5A, LZTR1, NONO, TLL1, PTPN14, SOX21, TOP1, MARK2, FGD5, FANCD2, PAK2, PIM1, NKTR, FLT4, LDB1, BCORL1, NFKBIA, HSP90AB1, PTEN, KDR, CACNA1D, CCDC6, CHD2, ABI1, ARID2, DUSP16, KIF5B, SH2B3, PPP2R1A, FAT2, RAF1, NCOA1, QKI, IKZF3, BCL9, ETV4, HOXC13, AXIN2, ARID1B, TENT5C, BCL6, TFG, MTCP1, KMT2A, SRGAP3, U2AF2, BCL2L12, POLD1, RBM10, AFF1, DGCR8, AJUBA, FGFR2, MAX, EGFR, TNC, CDH1, MEF2B, VHL, RNF6, ZNF521, ERCC3, KDM3B, IFNGR1, CDC73, RPL10, TNFAIP3, POU2F2, NT5C3A, CLTC, IRAK1, SET, ABCB1, BCL11B, LPP, TOP2A, UGT2B17, SETBP1, TP63, NBEA, DDX6, ZNF165, KMT2D, KAT6B, ZRSR2, EXT2, CCND2, MAPK1, CD58, PRF1, KRAS, CRNKL1, FLCN, HERC2, ZNF721, ZNF93, MTOR, KEL, PRRX1, MSN, ZNF780A, KLF5, SETDB1, RASA1, ETV6, SMC1A, RBM39, FGFR4, CDK12, IDH2, CIC, PDCD1LG2, PTPRK, FAT3, SPEN, UBE2D2, MYH9, MED12, KLHL36, FANCA, PTPRD, P2RY8, MCM3AP, PEG3, CUL3, FAM174B, MAP2K1, MAP2K4, WDR45, FBXW7, TRIM24, PTPRB, CEBPA, PPM1D, CYP2C8, MET, SOCS1, DNAJB1, BRCA1, NTRK1, ATF7IP, RBM38, SUZ12, MAML2, H3C2, CCND1, PDE4DIP, SRSF2, BIRC6, CDKN2A, RB1, PIK3R1, BIRC3, DROSHA, PRKCD, GNA11, GNAS, EHD2, AXIN1, PRKD2, BCR, NRAS, TSC2, JAK2, ARHGAP5, BRCA2, ELF4, STAG2, USP44, EBF1, KDM5C, TET2, MAP3K1, AMER1, SMARCA4, DDX3X, HIP1, NIPBL, MEN1, PTPN6, ZFHX3, HNF1A, TCIRG1, CSF3R, RBFOX1, CTCF, RELA, EZH2, FBXO11, WNK4, ERCC2, PTPN11, ERBB3, DAXX, DTX1, PTPN13, RUNX1T1, SMAD2, TEC, HLA-A, ARHGEF12, RPS3A, RAP1GDS1, SALL4, NPEPPS, CNOT3, STAT3, ARHGEF10, IFNAR1, KDM6A, ZNF148, ESR1, USP8, PRR14, IRF4, HLA-B, ZNF626, ZNF814, MYO5A, STRN, PPP3CA, ID3, RRAS2, NOTCH1, CDKN1A, RPL22, NSD2, DCAF12L2, MDM2, PBRM1, PRKCB, FBN2, ACVR1, EGR2, GTF2I, CXCR4, SETD2, ZCRB1, MGA, MAP2, FOXO1, MECOM, KIT, BMPR2, PCDH17, SDC4, CPEB3, STAT5B, ABL2, GLI1, ASXL2, RGS7, PIK3CB, IRF1, PCBP1, PLAG1, GATA1, RXRA, NF2, EPHA3, ING1, PML, FAM186A, FHIT, BCL11A, HNRNPA2B1, FOXA2, ATG7, XPC

Column: 41586_2022_5202_MOESM7_ESM.xlsx-cmgs-CMG
Caption: mutations on the epigenome, we examined somatic mutations in chromatin modifier genes (Supplementary Table **5**)  List of chromatin modifier genes
Genes (167): SIRT7, PRMT1, JMJD7, JMJD8, SMYD5, INO80B, MTA1, PRMT2, HDAC8, KAT2A, JARID2, KAT6A, KDM8, HIF1AN, SETD7, MTA2, CHD4, KDM5D, SMYD1, KAT2B, TET1, HR, ING5, ASH1L, RIOX2, HSPBAP1, ACTR5, INO80C, PRMT8, RBBP4, SETD1A, PRMT7, ARID1B, NCOA3, NSD2, CDYL, PRMT3, SMYD3, KDM4A, ACTL6B, SETD3, NCOA1, SETD9, MECP2, KMT2C, JMJD4, SMARCC2, EHMT1, HDAC5, RBBP7, SIRT2, SMARCA5, NFRKB, SETDB1, MBD3, EZH2, HDAC1, HINFP, PRDM2, SIRT3, NSD1, KMT2D, KDM6B, KDM1B, SETD5, JMJD6, SMARCD2, UCHL5, HDAC9, ACTR8, EHMT2, MTA3, HDAC3, HDAC11, KDM4D, KDM5C, SETD4, JMJD1C, RUVBL1, SIRT5, MBD4, KMT5C, KAT6B, ARID1A, YY1, KDM3B, CHD3, KDM2B, KDM4B, KMT2B, SUV39H1, SMARCA4, TAF1, KDM2A, DOT1L, SIRT6, SETD6, ING3, KMT5B, SMARCD1, KMT2A, CHD2, INO80D, RING1, SUV39H2, SMYD2, KDM1A, KDM3A, KDM6A, INO80, MBD1, PHF2, ING2, KAT8, SIRT4, CREBBP, PHF8, SMYD4, HDAC6, HAT1, KAT5, HDAC4, PRDM9, PRMT9, HDAC10, DNMT1, CARM1, KDM7A, INO80E, SIRT1, KMT2E, SMARCA1, KMT5A, PRMT6, KDM5B, EP300, KDM5A, SETMAR, GTF3C4, RUVBL2, HDAC2, MBD2, SETD1B, SMARCD3, NAT10, MCRS1, PRMT5, CDY1, SETDB2, ING4, NSD3, KAT7, EZH1, ELP3, SETD2, SMARCC1, HDAC7, CHRAC1, ING1, TET2, KDM4C, TFPT, DNMT3B, UTY, DNMT3A, OGA, FBXO10

Column: 41586_2022_5202_MOESM9_ESM.xlsx-rna_data-peak_id
Caption: gene expression using matched RNA-seq (for example, Fig. 3g). More than 10.8% of promoters (41/3**7**)  Summary of the recurrence of SCAAs and their associated gene expression changes
Genes (340): TRAK1, PAPOLG, VWA2, STON2, ZNF43, TIAM1, SEMA4D, PTPRE, PPM1H, GDA, MED24, SIRT6, VPS26C, FOXO1, ARHGAP25, MAP4K1, TMEM161A, APOBEC3C, DFFB, UAP1, PRKAR1B, ACACA, HR, LTBP1, R3HDM2, ABCA7, TBL2, HECW2, SPATS2, ZDHHC18, CPNE8, LETM1, TRIM25, MICAL2, NHSL1, DENND2D, BTBD2, MUC5B, PTPN14, CDH3, PIGU, AHCTF1, ARRDC2, SF3A2, SHMT2, ATF7IP, ADCY9, ARHGEF17, IL6R, TMEM92, DNMT3A, ZNF414, ATP2A2, AKAP9, ANKRD44, GOLGA6L2, SFI1, DOT1L, IFT27, SMAD4, FGGY, TG, RNF111, PRSS22, TMEM248, SLC19A3, RSRP1, LIMK2, ZNF347, HCK, CAPN2, UBE2Q1, ATG2A, MGRN1, FAM107B, N4BP1, MEF2D, CYREN, ERGIC1, TTLL12, IFT52, FGFR1, IFI27, EHBP1L1, TERF1, APCDD1, RASSF5, BDH1, JAML, ANXA3, AGO1, TFF1, SPTBN2, MSTO1, CD82, SULT1A1, ZNF827, OVOL1, ANO1, ERBB2, PLD1, IQCE, MOB3A, TTC7A, SEMA6D, FAR2, ABHD17C, EPS8L1, PLEKHB1, NLRC5, NHERF1, AGAP3, CDA, CCDC6, CTNND1, USP34, CSNK1G2, SLC44A1, SLC9A1, EHD2, MRPL37, ATP9B, CAB39L, MSI2, NOP14, PITX1, CHD2, ARHGEF2, KIF12, CEP350, ALDH18A1, NR2F1, NUP210, YDJC, ITPA, AKR1B10, ZSWIM4, DLC1, GNAI1, AATF, EPB41L3, SPRED2, ATP8A1, FUT1, LGALS9C, VRK2, RAPGEF1, AGR2, ZDHHC5, CPSF1, SRA1, BMP4, H2BC3, FOXQ1, NOC4L, TMEM128, TRAPPC9, TRIT1, AGPAT3, SPAG16, SMAD3, DMPK, COL7A1, CHPT1, HHLA2, RAB30, NOS1AP, CST3, PPP1R16A, ARF1, NLRX1, LMBR1, SYNJ2, CCDC125, MAD1L1, ICMT, LRRC27, FAN1, FABP6, STT3B, ELL, RND3, HBA2, KSR1, LMTK3, PLXNA1, RABGAP1L, PREX1, NIPA1, DNAH1, BTNL3, ZNF765, GDF15, DOK4, DDX60L, SRGAP2C, SLC4A4, C3, SLC6A9, LYPD8, SEC14L1, ARRB1, KLF7, EYA3, BTBD1, SEC24C, LITAF, PLOD2, FGFBP1, S100P, SSBP3, EEPD1, DAAM1, POFUT1, R3HDM1, GTF3C5, AVL9, FLNC, TLE2, WASHC3, POGZ, AGPAT2, HSD17B11, MXI1, NFU1, FIGNL1, TTYH3, LAPTM4A, DGKQ, MISP, PRAG1, IGSF9, THRB, SUSD1, DAB2IP, CLEC11A, YES1, KDSR, FNDC3B, SFXN5, APP, PDXK, TEAD2, METTL4, CA4, HECA, NOTUM, CELSR1, ABTB1, B4GALT4, BCAR1, STAB1, APPL2, TRIM29, NFYC, PPP3CA, ACOX2, TLN2, MAGI1, NBPF26, GLYR1, MARK2, KCTD10, ADNP, JAK3, MPI, SYNE2, DMXL1, PRR36, TNFAIP3, DRAM1, BCL2L14, FAM149A, RAB40C, SCOC, AMBRA1, OXR1, TJP2, PLCB1, CBFA2T2, CHFR, MLH3, MBOAT7, LBR, HRH1, TUBB2B, ST6GALNAC6, SLC38A9, GGH, LPP, CCDC102A, NUBPL, XYLT1, CCDC150, TMEM168, SMARCA2, OAS2, KCNAB2, PIGT, SRGN, DES, MAST2, RRBP1, GPR15LG, PLAC8, SORBS1, CYB561A3, WDR1, ARFGAP1, ARFRP1, PLXNB2, EDN3, FZR1, PPFIBP2, HINT3, MUC13, DGAT2, MMP15, MYO9B, LTBP4, ERICH1, FRMD4B, CDKAL1, LPCAT4, RALGDS, MYL9, TACC2, IL1RAP, AKR1B1, SAP30BP, PRKCZ, PDE4A, LARGE2, SIM2, CTNNBL1, PLEKHB2, MORN1, FAM177B, CADM4, ULK4

Column: 41586_2022_5202_MOESM9_ESM.xlsx-rna_data-symbol
Caption: gene expression using matched RNA-seq (for example, Fig. 3g). More than 10.8% of promoters (41/3**7**)  Summary of the recurrence of SCAAs and their associated gene expression changes
Genes (429): RAB30, FAM149A, CCDC150, THRB, METTL4, NOS1AP, IL1RAP, ERGIC1, DNMT3A, RNLS, SMAD4, STON2, CBFA2T2, FRK, EHD2, OAS2, STAB1, TNFAIP3, TUBD1, NIPA1, LZTR1, LGALS9C, ARHGEF39, ATP9B, LBR, SHMT2, VRK2, CYB561A3, ERBB2, TERF1, GPR15LG, BCAR1, DRC4, OVOL1, PIGT, SORBS1, B4GALT4, IGSF9, MGAT4B, DGKQ, DES, VWA2, FABP1, KCNAB2, MYADM, MXI1, SULF2, BTBD2, ZNF827, ERI1, TMEM176B, ALDH18A1, EYA3, CLASP1, MRPL37, CNST, PREX1, MMP15, PPP1R16A, TEAD2, EHBP1L1, ARRDC4, TRIP13, LARGE2, PITX1, CHFR, SYNE2, UPP1, FIGNL1, RASA3, STX3, SPTBN2, AKR1B10, PRSS22, PLOD2, EPS8L1, DAGLB, FAM177B, YDJC, WDR1, BTBD1, MORN1, TNIP1, MVB12B, CDH3, SACK1G, TMEM248, LYPD8, MYO9B, KLF7, H2BC3, HPS3, XYLT1, NHERF1, TTC7A, SLC4A4, SMARCA2, LMTK3, ADNP, CAB39L, GOLGA6L2, SRGN, ERICH1, CHD2, BTNL3, CCDC125, R3HDM2, CAPN2, ITPA, WASHC3, UBE2Q1, FLNC, RPS6KA2, TIAM1, APCDD1, MGRN1, TMEM176A, UAP1, FABP6, TMEM161A, SSBP3, PTPRE, IFT27, GNAI1, APP, JAK3, LETM1, TRIT1, MVB12A, IFT52, TG, MSTO1, OXR1, FRMD4B, GGH, APOBEC3C, CDKAL1, NR2F1, PRSS23, RASSF5, BMP4, TRIO, HCK, COL6A1, FAR2, DDX60L, ELL, IQCE, RNF111, PPFIBP2, PRKCZ, SIRT6, KIF12, IGFBP2, FOXN3, SLC38A9, ATF7IP, CST3, MYL9, FNDC3B, NDOR1, PRR36, RPS6KB1, C2CD2L, ICMT, TLN2, KDSR, GRAMD4, SFXN5, SFI1, AGAP3, POGZ, HBA2, GDF15, RAB40C, MOB3A, ABHD17C, MAD1L1, TTYH3, ARHGEF2, R3HDM1, IL6R, DCPS, ZNF43, SEC24C, POFUT1, TMEM92, NOTUM, C3, ME3, TTLL12, TMEM168, TRAK1, GLYR1, DMPK, PLXNA2, ARFGAP1, PLCB1, PTGER4, SLC9A1, ZSCAN9, EPB41L3, PLEKHB1, CHMP4B, CHPT1, BRD9, PDXK, ANKRD44, MALL, SLC6A9, HSD17B11, DNAH1, PPP3CA, DENND2D, VPS26C, RRBP1, NUP210, ABTB1, MAGI1, DOK4, DPAGT1, GTF3C5, TJP2, TBL2, MAST2, HNRNPA1, HNF4A, DAPK1, NHSL1, LTBP1, VMP1, HHLA2, GRAMD2B, KSR1, FOXQ1, N4BP1, MUC13, TACC2, DHRS4L2, TLE2, MED24, ABCA7, MAP4K1, RUMY2, LYN, HR, ZNF391, ARHGAP25, ATP11A, MUC5B, HINT3, PPM1H, CA4, USP34, SAP30BP, THNSL2, LRRC27, CTDSP2, CCDC6, MARK2, FUT1, ZDHHC18, MICAL2, PTPN14, HRH1, SUSD1, CPSF1, KDELR2, AMBRA1, IFI27, ARRB1, UNC93A, ZNF697, RALGDS, MEF2D, FAN1, DRAM1, CEP350, ATG2A, KCTD10, AIFM3, TARBP2, DMXL1, LAPTM4A, FZR1, APPL2, CD82, DNAH7, SCOC, ATP2A2, PLXNA1, GDA, MARK4, ADCY9, TRAPPC9, PDE4A, S100P, ACOX2, FGFR1, NOP14, HECA, NFU1, CDA, SMAD3, MSI2, AATF, SPATS2, ZNF347, TRIM25, DAAM1, LPP, ACACA, PRKAR1B, NFYC, RB1CC1, RND3, ZNF765, DLC1, ST6GALNAC6, SYNJ2, FGGY, SEMA6D, CCDC102A, LMBR1, AKR1B1, MLH3, JAML, RABGAP1L, TFF1, ZNF414, CA9, YES1, EDN3, AHCTF1, SRGAP2C, ARHGEF17, CTNNBL1, ANO1, AGPAT3, FAM107B, TMEM68, FGFBP1, RSRP1, ACOT13, SEC14L1, CLEC11A, LITAF, ARFRP1, SEMA4D, DOT1L, ATP8A1, SRA1, ATP10B, DFFB, TUBB2B, CSNK1G2, PTP4A3, SIM2, SLC44A1, NLRX1, CELSR1, SPRED2, CTNND1, PLD1, AGO1, ANAPC2, EEPD1, MPI, LIMK2, FOXO1, ANXA3, CLASP2, NLRC5, ULK4, ZSWIM4, MBOAT7, TGM3, NFIA, BDH1, CSGALNACT1, NOC4L, TMEM128, LPCAT4, SULT1A1, STAG1, DAB2IP, NBPF26, RAPGEF1, DSN1, SF3A2, TGS1, AGPAT2, DBNDD1, MISP, PRAG1, PLAC8, PLXNB2, TRIM29, TDP2, HECW2, PHGDH, AGR2, SMIM3, DGAT2, ZDHHC5, NUBPL, SQSTM1, CPNE8, CYREN, DUSP6, CADM4, SDHB, SLC19A3, PIGU, AKAP9, STT3B, LTBP4, ARRDC2, COL7A1, PAPOLG, HUS1, GOLGA3, MGAT1, SPAG16, PLEKHB2, CLASRP, BCL2L14, ARF1, AVL9
